Paper: PMC9132088
Source: Rummagene, which extracts columns of genes from supplementary tables. Genes are given as human symbols even where the study used another organism, and not in the table's order.

Column: SC-013-D1SC06898A-s003.xlsx-STableIIa-Gene
Genes (46): ALDOA, BCAP31, CKAP4, CMC2, COX5A, CPNE3, CPT1A, DDOST, DSG2, EEF2, ERBB2, FAM3C, FAS, GANAB, GPT, HACL2, HADHA, HK1, HM13, HSPA5, LMAN1, MT-CO1, MT-CO2, NPM1, P4HB, PDIA3, PHB2, RAB1A, RAB1B, RAB5C, RAB6A, REEP5, RPN1, RPN2, SND1, SRPRB, SURF4, TBL2, TFRC, TMED2, TOMM22, TOMM40, UQCRC1, VDAC1, XRCC5, ZMPSTE24

Column: SC-013-D1SC06898A-s003.xlsx-STableIIa-Gene_name
Genes (78): ABHD12, ACAA1, ALDOA, ARL6IP1, ATP1A1, ATP2A2, ATP2A3, BCAP31, CANX, CKAP4, CKMT1B, COX5A, CPNE3, CPT1A, DDOST, DPAGT1, DSG2, EEF2, EPHX1, ERBB2, FAM3C, FASN, GANAB, GAPDH, HACL2, HADHA, HIGD2A, HK1, HM13, HSPA5, HSPA8, HSPD1, LMAN1, MT-CO1, MT-CO2, MYBBP1A, NDUFB1, NPM1, P4HB, PDIA3, PHB2, POR, PTPN1, RAB1A, RAB1B, RAB5C, RAB6A, REEP5, RPN1, RPN2, S100A14, SEC22B, SEC61A1, SEC61B, SLC25A1, SLC25A13, SLC25A3, SLC25A5, SLC25A6, SLC39A7, SND1, SRPRB, SSR4, SURF4, TACSTD2, TBL2, TFRC, TM9SF2, TMED10, TMED2, TMEM214, TOMM22, TOMM40, UQCRC1, VDAC1, XRCC5, YBX1, ZMPSTE24

Column: SC-013-D1SC06898A-s003.xlsx-STableIIb-Gene_name
Genes (79): ABHD12, ACAA1, ALDOA, ARL6IP1, ATP1A1, ATP2A2, ATP2A3, BCAP31, CANX, CKAP4, CKMT1B, CLDN7, COX5A, CPNE3, CPT1A, DDOST, DPAGT1, DSG2, EEF2, EPHX1, ERBB2, FAM3C, FASN, GANAB, GAPDH, HACL2, HADHA, HIGD2A, HK1, HM13, HSPA5, HSPA8, HSPD1, LMAN1, MT-CO1, MT-CO2, MYBBP1A, NDUFB1, NPM1, P4HB, PDIA3, PHB2, POR, PTPN1, RAB1A, RAB1B, RAB5C, RAB6A, REEP5, RPN1, RPN2, S100A14, SEC22B, SEC61A1, SEC61B, SLC25A1, SLC25A13, SLC25A3, SLC25A5, SLC25A6, SLC39A7, SND1, SRPRB, SSR4, SURF4, TACSTD2, TBL2, TFRC, TM9SF2, TMED10, TMED2, TMEM214, TOMM22, TOMM40, UQCRC1, VDAC1, XRCC5, YBX1, ZMPSTE24

Column: SC-013-D1SC06898A-s004.xlsx-STableIIIa-Gene
Genes (91): ACTN4, AGR2, ANO6, ANXA13, ANXA4, AP2A2, APOE, ARF6, ATP6V0C, BCAP31, CALR, CD63, CMC2, COX5A, CYB5A, CYB5B, DDOST, DDX21, DEGS1, DPP4, DSG2, EEF1A1, EHD1, EMD, EPCAM, ESYT1, ESYT2, FOLR1, GANAB, GPT, HACL2, HNRNPM, HSPA9, IDH3B, KPNB1, LDHA, LMAN1, LMAN2, LMNB1, MBOAT7, MGST3, MPC1, MT-CO1, MT-CO2, MTCH2, MYH9, MYO1B, NDRG1, NOMO2, P4HB, PDIA3, PDIA4, PDIA6, PHB1, PRKDC, RAB1A, RAB5C, RAB7A, RAC1, RALA, RALB, RDH11, RFT1, RPN1, RPN2, RRBP1, SCO1, SCRIB, SFXN1, SGPL1, SLC37A4, SPTBN1, SRPRB, STT3A, SURF4, SUSD2, TBL2, TECR, TFRC, THOC2, TMED2, TMED4, TMED9, TOMM22, TOMM40, VAPA, VAPB, VDAC1, VDAC2, XRCC5, ZMPSTE24

Column: SC-013-D1SC06898A-s004.xlsx-STableIIIa-Gene_name
Genes (159): ABHD12, ACTN4, AFG3L2, AGR2, ANO6, ANXA13, ANXA4, AP2A2, APOE, ARF6, ARL6IP1, ATL3, ATP11A, ATP13A1, ATP1A1, ATP1B1, ATP2A2, ATP2B1, ATP6V0C, BCAP31, BSG, CALR, CANX, CCDC47, CD63, CDH17, CEACAM1, CKB, CLTC, COX4I1, COX5A, COX6B1, CTDSP1, CTNNA1, CTNNB1, CTNND1, CYB5A, CYB5B, CYC1, CYP2S1, DDOST, DDX21, DEGS1, DLAT, DPAGT1, DPP4, DSG2, DSP, EEF1A1, EHD1, ELMOD2, ELOVL1, EMD, EPCAM, EPHX1, ERGIC3, ESYT1, ESYT2, FOLR1, GANAB, GAPDH, GLUD1, HACL2, HIGD1A, HLA-A, HNRNPM, HSD17B12, HSP90AB1, HSP90B1, HSPA5, HSPA9, HSPD1, IDH3B, IER3IP1, IMMT, IQGAP1, KPNB1, LDHA, LMAN1, LMAN2, LMNB1, MBOAT7, MGST3, MPC1, MT-CO1, MT-CO2, MTCH2, MYH9, MYO1B, NDRG1, NDUFB10, NOMO2, P4HB, PDIA3, PDIA4, PDIA6, PGRMC1, PHB1, POR, PRKDC, PTPN1, RAB1A, RAB5C, RAB7A, RAC1, RALA, RALB, RDH11, RFT1, RPN1, RPN2, RRBP1, SCARB1, SCARB2, SCO1, SEC22B, SEL1L, SFXN1, SGPL1, SIGMAR1, SLC11A2, SLC25A11, SLC25A13, SLC25A3, SLC25A5, SLC25A6, SLC2A1, SLC2A3, SLC37A4, SLC39A7, SLCO2B1, SPTAN1, SPTBN1, SRPRB, STT3A, SURF4, SUSD2, TBL2, TECR, TFRC, THOC2, TMED2, TMED4, TMED9, TMEM109, TMEM33, TMEM41B, TMPO, TOMM22, TOMM40, TUBA1B, VAPA, VAPB, VDAC1, VDAC2, VIL1, VTN, XRCC5, ZMPSTE24

Column: SC-013-D1SC06898A-s004.xlsx-STableIIIb-Gene_name
Genes (158): ABHD12, ACTN4, AFG3L2, AGR2, ANO6, ANXA13, ANXA4, AP2A2, APOE, ARF6, ARL6IP1, ATL3, ATP11A, ATP13A1, ATP1A1, ATP1B1, ATP2A2, ATP2B1, ATP6V0C, BCAP31, BSG, CALR, CANX, CCDC47, CD63, CDH17, CEACAM1, CKB, CLTC, COX4I1, COX5A, COX6B1, CTDSP1, CTNNA1, CTNNB1, CTNND1, CYB5A, CYB5B, CYC1, CYP2S1, DDOST, DDX21, DEGS1, DLAT, DPAGT1, DPP4, DSG2, DSP, EEF1A1, EHD1, ELMOD2, ELOVL1, EMD, EPCAM, ERGIC3, ESYT1, ESYT2, FOLR1, GANAB, GAPDH, GLUD1, HACL2, HIGD1A, HLA-A, HNRNPM, HSD17B12, HSP90AB1, HSP90B1, HSPA5, HSPA9, HSPD1, IDH3B, IER3IP1, IMMT, IQGAP1, KPNB1, LDHA, LMAN1, LMAN2, LMNB1, MBOAT7, MGST3, MPC1, MT-CO1, MT-CO2, MTCH2, MYH9, MYO1B, NDRG1, NDUFB10, NOMO2, NUP210, P4HB, PDIA3, PDIA4, PDIA6, PGRMC1, PHB1, POR, PRKDC, PTPN1, RAB1A, RAB5C, RAB7A, RAC1, RALA, RALB, RDH11, RFT1, RPN1, RPN2, RRBP1, SCARB1, SCARB2, SCO1, SEC22B, SEL1L, SFXN1, SGPL1, SIGMAR1, SLC11A2, SLC25A11, SLC25A13, SLC25A3, SLC25A5, SLC25A6, SLC2A1, SLC2A3, SLC37A4, SLC39A7, SPTAN1, SPTBN1, SRPRB, STT3A, SURF4, SUSD2, TBL2, TECR, TFRC, THOC2, TMED2, TMED4, TMED9, TMEM109, TMEM33, TMEM41B, TMPO, TOMM22, TOMM40, TUBA1B, VAPA, VAPB, VDAC1, VDAC2, VIL1, VTN, XRCC5, ZMPSTE24

Column: SC-013-D1SC06898A-s002.xlsx-STableIa-Gene
Genes (83): ACSL3, ACTB, ALCAM, AP2A2, ARL6IP5, ASPH, ATP6V0C, BTAF1, CALR, CD151, CMC2, CNIH1, CNIH4, COX5A, COX8A, CYB5B, DERL1, DERL2, DHCR7, EEF1A1, EEF1G, EHD1, EMD, EPHA2, FLII, FLNB, G3BP1, GANAB, GOSR2, GPRC5A, HADHB, ITPR3, LDHA, LMAN1, LMAN2, LMNA, MATR3, MEN1, MGST1, MGST3, MT-CO1, MTDH, MYO1B, MYOF, NCEH1, NPM1, OST4, PDIA4, PHB1, PLEC, PTGES, RAB14, RAB1B, RAB2A, RAB6A, RAB7A, RALA, RAN, RCC1, RDH11, RER1, RTN4, SFXN1, SFXN3, SMC2, SON, STT3B, TFRC, TKT, TMED5, TMED9, TMX1, TOMM40, TRRAP, UQCRB, UQCRC2, VAMP3, VAPA, VAPB, VDAC1, VDAC2, XRCC6, ZFPL1

Column: SC-013-D1SC06898A-s002.xlsx-STableIa-Gene_name
Genes (149): ABHD12, ACSL3, ACTB, ACTR3, ALCAM, ALPP, ANPEP, AP2A2, ARL6IP1, ARL6IP5, ASPH, ATL3, ATP13A1, ATP1A1, ATP2A2, ATP2B1, ATP6V0C, CALR, CANX, CCDC47, CCT3, CCT8, CD151, CLDN7, CLTC, CNIH1, CNIH4, COX5A, COX6B1, COX8A, CSNK1D, CYB5B, CYB5R3, CYC1, CYP1B1, CYP51A1, DERL1, DERL2, DHCR7, DYNC1H1, EEF1A1, EEF1A2, EEF1G, EHD1, EIF4A1, EIF4G1, ELOVL1, EMD, EPHA2, FLII, FLNB, G3BP1, GALNT3, GANAB, GAPDH, GOSR2, GPRC5A, HADHB, HEATR1, HLA-G, HP1BP3, HSP90B1, HSPA5, HSPD1, ITGA2, ITGB1, ITPR3, KDELR2, LDHA, LMAN1, LMAN2, LMNA, LRRC59, MATR3, MEN1, MGST1, MGST3, MT-CO1, MT-ND2, MTDH, MYBBP1A, MYO1B, MYOF, NCEH1, NIFK, NPM1, NUP205, OST4, PDIA4, PGRMC1, PGRMC2, PHB1, PKM, PKMYT1, PLEC, PTGES, PTPN1, RAB11A, RAB14, RAB1B, RAB2A, RAB6A, RAB7A, RALA, RAN, RCC1, RDH11, RER1, RTN4, S100A10, SCARB2, SEC61A1, SEC61B, SERPINH1, SFXN1, SFXN3, SLC16A1, SLC25A13, SLC25A5, SLC25A6, SLC3A2, SMC2, SON, ST3GAL1, STOML2, STT3B, TACSTD2, TFRC, TKT, TM9SF2, TMED5, TMED9, TMPO, TMX1, TOMM40, TRRAP, TUBA1B, TUBB, TUBB8, UNC93B1, UQCRB, UQCRC2, VAMP3, VAPA, VAPB, VDAC1, VDAC2, XRCC6, ZFPL1

Column: SC-013-D1SC06898A-s002.xlsx-STableIb-Gene_name
Genes (147): ABHD12, ACSL3, ACTB, ACTR3, ALCAM, ALPP, ANPEP, AP2A2, ARL6IP1, ARL6IP5, ASPH, ATL3, ATP13A1, ATP1A1, ATP2A2, ATP2B1, ATP6V0C, CALR, CANX, CCDC47, CCT3, CCT8, CD151, CLDN7, CLTC, CNIH1, CNIH4, COX5A, COX6B1, COX8A, CSNK1D, CYB5B, CYB5R3, CYC1, CYP1B1, CYP51A1, DERL1, DERL2, DHCR7, DYNC1H1, EEF1A1, EEF1A2, EEF1G, EHD1, EIF4A1, EIF4G1, ELOVL1, EMD, EPHA2, FLII, FLNB, G3BP1, GALNT3, GANAB, GAPDH, GOSR2, GPRC5A, HADHB, HEATR1, HLA-G, HSP90B1, HSPA5, HSPD1, ITGA2, ITGB1, ITPR3, KDELR2, LDHA, LMAN1, LMAN2, LMNA, LRRC59, MATR3, MEN1, MGST1, MGST3, MT-CO1, MT-ND2, MYBBP1A, MYO1B, MYOF, NCEH1, NIFK, NPM1, NUP205, OST4, PDIA4, PGRMC1, PGRMC2, PHB1, PKM, PKMYT1, PLEC, PTGES, PTPN1, RAB11A, RAB14, RAB1B, RAB2A, RAB6A, RAB7A, RALA, RAN, RCC1, RDH11, RER1, RTN4, S100A10, SCARB2, SEC61A1, SEC61B, SERPINH1, SFXN1, SFXN3, SLC16A1, SLC25A13, SLC25A5, SLC25A6, SLC3A2, SMC2, SON, ST3GAL1, STOML2, STT3B, TACSTD2, TFRC, TKT, TM9SF2, TMED5, TMED9, TMPO, TMX1, TOMM40, TRRAP, TUBA1B, TUBB, TUBB8, UNC93B1, UQCRB, UQCRC2, VAMP3, VAPA, VAPB, VDAC1, VDAC2, XRCC6, ZFPL1
